Paper: PMC12070891
Source: Rummagene, which extracts columns of genes from supplementary tables. Genes are given as human symbols even where the study used another organism, and not in the table's order.

Column: animals-15-01244.nxml-Table_1-Gene_Name
Genes (8): ABCF1, COX6B1, GAPDH, HACL1, MT-CYB, SLC6A3, SPAST, TUBB
